Source: Rummagene, which extracts columns of genes from supplementary tables. Genes are given as human symbols even where the study used another organism, and not in the table's order.

Genes (14): BANK1, STAT4, IRF7, ITGAM, IRAK1, C3, TNFAIP3, ETS1, C2, IRF5, PTPN22, CD274, TREX1, IKZF1
Column: fgene-15-1414490.nxml-TABLE_1-SLE_risk_alleles

Paper: PMC11358083
